Paper: PMC8385444
Gene lists read by software from the paper's tables and supplementary files (Rummagene). Names were converted to human gene symbols, whatever the organism studied; row order is not kept.

Column: mmc2.xlsx-Supplemental_Table_2-Unnamed_2; mmc1.docx-1-Gene_names
Caption: Supplemental Table S1–S3
Genes (49): HP APOM AMBP APOE APOA2 APOC3 F5 SFTPB FGB CLU PROS1 C3 C4B SAA4 PCYOX1 APOC2 PLTP GPLD1 APOL1 APOA4 SAA1 FGG KLKB1 SERPINA1 ORM2 HPR APMAP ITIH1 CFH FBLN1 APOC1 FN1 ITIH2 APOB ALB APOC4 C1R C1QB HBA1 APOF CP KNG1 C1S APOD APOA1 FGA C4BPA PLXDC2 PON1

Column: mmc2.xlsx-Supplemental_Table_3-Unnamed_2
Caption: Supplemental Table S1–S3
Genes (27): PLG ITIH4 C6 KRT1 CD99 CA6 ANTXR2 A2M C1QC MASP1 KRT10 APOH CFHR5 KRT2 CD5L LCAT KRT9 VTN CDH5 ITLN1 TTR KRT14 CAMP C7 IGLL5 PON3 HBB
